Paper: PMC8424426
Gene lists read by software from the paper's tables and supplementary files (Rummagene). Names were converted to human gene symbols, whatever the organism studied; row order is not kept.

Column: mmc1.docx-2-Name
Caption: Multimedia component 1
Genes (10): ACE, CCL2, CCL20, CCL21, CCL3, CD27, CXCL11, IL3, IL7, KITLG
